Paper: PMC12087063
Source: Rummagene, which extracts columns of genes from supplementary tables. Genes are given as human symbols even where the study used another organism, and not in the table's order.

Column: 12885_2025_14239_MOESM2_ESM.xlsx-Sheet1-Table_S1_Univariate_cox_analysis_of_51_GMRGs; 12885_2025_14239_MOESM4_ESM.xlsx-Sheet1-Table_S2_Construction_of_a_prognostic_model_related_to_glutamine_metabolism
Genes (10): ANKRD28 DLD FAM114A2 HSP90AA1 KIF13B NFAT5 PGM3 SFT2D2 UBA2 UBA5

Column: 12885_2025_14239_MOESM3_ESM.xlsx-Sheet1-Table_S3_The_primer_sequences_used_in_this_study
Genes (5): DLD GAPDH HSP90AA1 SFT2D2 UBA2
